Paper: PMC7032648
Gene lists read by software from the paper's tables and supplementary files (Rummagene). Names were converted to human gene symbols, whatever the organism studied; row order is not kept.

Column: NIHMS1544276-supplement-2.xlsx-Supplementary_Data_1-Gene
Caption: disorder (ASD) cohort12,13 where each father agreed to submit a sperm sample for sequencing (**Supplementary Data 1**)
Genes (20): BCL11A CACNG2 CHRNA7 CTCF CTNNA3 DCHS1 DIP2C DYRK1A ELN GIGYF1 GRIN2A GTF2I NDE1 NR2F1 PAK1 SCN1A SCN2A SLC35A2 SON TSC2

Column: NIHMS1544276-supplement-2.xlsx-Supplemenary_Data_7-Unnamed_2
Caption: disorder (ASD) cohort12,13 where each father agreed to submit a sperm sample for sequencing (**Supplementary Data 1**)
Genes (5): CACNG2 CHRNA7 ELN NDE1 RPP30
